Source: Rummagene, which extracts columns of genes from supplementary tables. Genes are given as human symbols even where the study used another organism, and not in the table's order.

Genes (17): ACTB, ACTG1, BCL2, CASP7, CFLAR, ITPR3, MAP2K1, MCL1, NFKB1, NFKBIA, PARP1, PIDD1, PIK3CA, PIK3R2, PTPN13, RAF1, TP53
Column: main.nxml-Table_2-Gene_Symbol

Paper: PMC11403485
